Source: Rummagene, which extracts columns of genes from supplementary tables. Genes are given as human symbols even where the study used another organism, and not in the table's order.

Genes (7): E2F1, HIF1A, JUN, MYCN, NFKB1, SP1, TP53
Column: 41467_2024_47514_MOESM4_ESM.xlsx-Figure_3a-Unnamed_4

Genes (5): ACAA2, ACADM, ALDH1L2, HAO1, PDK4
Column: 41467_2024_47514_MOESM4_ESM.xlsx-Figure_4e-Unnamed_1

Genes (7): MAPK1, MAPK3, PIM1, PIM3, RPS6KA2, RPS6KA3, RPS6KA6
Column: 41467_2024_47514_MOESM4_ESM.xlsx-Figure_S5h-kinases

Genes (5): MAPK1, MAPK3, RPS6KA2, RPS6KA3, RPS6KA6
Column: 41467_2024_47514_MOESM4_ESM.xlsx-Figure_S5i-kinases

Genes (5): CDK16, CDK17, CDK18, CDK3, MAPK3
Column: 41467_2024_47514_MOESM4_ESM.xlsx-Figure_S5l-kinase

Genes (19): TNFRSF10A, TNFRSF10B, TNFRSF10C, TNFRSF10D, TNFRSF11A, TNFRSF11B, TNFRSF12A, TNFRSF14, TNFRSF19, TNFRSF1A, TNFRSF1B, TNFRSF21, TNFRSF9, TNFSF10, TNFSF13, TNFSF13B, TNFSF15, TNFSF4, TNFSF9
Column: 41467_2024_47514_MOESM4_ESM.xlsx-Figure_S5o-Unnamed_1

Genes (16): ACSS1, CD36, CPT1A, CPT1B, CPT1C, CPT2, DBI, FABP1, FABP5, FABP6, SLC25A20, SLC27A1, SLC27A2, SLC27A3, SLC27A4, SLC27A5
Column: 41467_2024_47514_MOESM4_ESM.xlsx-Figure_S7h-Fig_S7h

Paper: PMC11076599
